Paper: PMC11866200
Gene lists read by software from the paper's tables and supplementary files (Rummagene). Names were converted to human gene symbols, whatever the organism studied; row order is not kept.

Column: ao4c07755.nxml-Table_1-fault_no
Genes (11): ATP5PF F10 F11 F12 F2 F3 F5 F7 F8 F9 MAMLD1
